Paper: PMC7004298
Gene lists read by software from the paper's tables and supplementary files (Rummagene). Names were converted to human gene symbols, whatever the organism studied; row order is not kept.

Column: pone.0228493.s002.xls-Sheet1-S1_Table_Ct_values_of_candidate_reference_genes_in_all_muscle_samples
Caption: protein L39 (MRPL39), beta-2-microglobulin (B2M) and protein phosphatase 1 regulatory inhibitor subunit 11 (PPP1R11) (**S1 Table**)  Ct values of candidate reference genes in all muscle samples.(XLS)  Click here for additional data file
Genes (13): ACTB B2M GAPDH HMBS HPRT1 MRPL39 PPIA PPP1R11 RPS15 SDHA TBP UXT YWHAZ

Column: pone.0228493.s003.doc-0-Genes
Caption: expression of MyHC I and MyHC IIB gene were designed using Primer 5.0 software (**S2 Table**)  The nucleotide sequences of these 14 reference genes.(DOC)  Click here for additional data file
Genes (14): ACTB B2M GAPDH HMBS HPRT1 MRPL39 PPIA PPP1R11 RPL13A RPS15 SDHA TBP UXT YWHAZ
